Paper: PMC5776944
Source: Rummagene, which extracts columns of genes from supplementary tables. Genes are given as human symbols even where the study used another organism, and not in the table's order.

Column: ol-15-02-1680.nxml--Gene_symbol
Caption: were available in all six datasets. The results of this analysis are listed in **Table VI**  Meta-analysis of differentially expressed genes in the six microarray datasetsANGPT1AOX1BIRC5CAV1CAV2CDKN1CCFDCLUDPTEFEMP1ERGEZH2FAM107AFERMT2FHL1FXYD6GPM6AGPM6BHSPB8ID4KCNAB1KIF4ALAPTM4BMCAM /// MIR6756MYH11MYL9MYLKNTRK2NUSAP1PCDH9PPAP2BPTRFSTILTCEAL2TIMP3
Genes (34): ANGPT1, AOX1, BIRC5, CAV1, CAV2, CAVIN1, CDKN1C, CFD, CLU, DPT, EFEMP1, ERG, EZH2, FAM107A, FERMT2, FHL1, FXYD6, GPM6A, GPM6B, HSPB8, ID4, KCNAB1, KIF4A, LAPTM4B, MYH11, MYL9, MYLK, NTRK2, NUSAP1, PCDH9, PLPP3, STIL, TCEAL2, TIMP3
